Paper: PMC10806268 (part 144 of 167)
Source: Rummagene, which extracts columns of genes from supplementary tables. Genes are given as human symbols even where the study used another organism, and not in the table's order.

Column: mmc5.xlsx-h_all_v2022_1_Hs_symbols-Unnamed_856
Genes (183): ACAD10, ACP6, ACTB, ACTL6A, ACTN3, ADTRP, ANGPT4, ARID5B, ASCL5, ATP2C2, ATP6V0B, ATP6V1D, BAG2, BBS1, BFSP1, BMP2, BTG2, C5AR1, CALD1, CAPZB, CAV1, CCL19, CCL8, CCM2, CCNB2, CCNT2, CD109, CD1C, CDC14B, CDCA8, CDK1, CDK12, CDKL5, CFLAR, COG7, CUTC, DIRAS3, EIF3C, ENPP2, EPB41L4B, FCN3, FOXI2, FZD3, GNPNAT1, GOLGA7, GOLPH3, GPHRB, GRAMD1C, H2BC21, HDAC9, HFE, HM13, IFNW1, IKBKE, KAT6A, KDM5A, KIF1A, KIR3DL1, KMO, KRT33B, LCK, LEPR, MAP3K3, MAP3K7, MEF2C, MRC1, MSX1, MYOC, MYOG, MYORG, NCALD, NDN, NDUFA1, NDUFA3, NEDD8, NEFH, NF2, NFATC1, NGF, NHLH2, NID1, NKX6-1, NOL3, NOS3, NPRL3, NR2C2, NSUN2, NTRK2, OFD1, OGDH, OR51A2, OR5M10, PAK3, PANK3, PAX8, PDCL, PEX14, PFKM, PGF, PHIP, PIK3CA, PIM3, PKM, PLGLB1, PMAIP1, POLR2K, PPARD, PRDX6, PRKAA1, PRR5L, PSEN1, PTGS2, PTPN2, RAB9A, RAN, RAP2B, RBL2, RC3H2, RENBP, RFWD3, RING1, RNF130, ROBO2, ROCK1, RPL7, RPS6KA5, RPS9, RTN1, RUVBL1, S100A10, S100A12, SCAF4, SERPINB8, SH3TC2, SHH, SHROOM4, SKIC8, SLC25A19, SLC25A2, SLC4A10, SLC4A5, SLC9A1, SLC9A7, SMARCA2, SNAP29, SOCS6, SORCS2, SOS1, SPDYE21, SRSF5, ST6GAL1, ST8SIA2, TASL, TBX2, TCF7L2, TGFB2, TNFRSF18, TRAM2, TRIM54, TRIM68, TRPV1, TRRAP, TTBK1, TTR, TUBB4B, TUBD1, TXK, UNC5C, USP9X, VAMP8, VIP, WARS1, WDR26, XPR1, XRCC5, YWHAH, ZC4H2, ZNF135, ZNF248, ZNF302, ZNF559, ZNF574, ZP3

Column: mmc5.xlsx-h_all_v2022_1_Hs_symbols-Unnamed_857
Genes (187): AARS2, AARSD1, ABCC1, ALKBH1, AOC3, ARID1B, ATF3, ATP1A1, ATP6AP1, ATP6V1G2, AXIN1, BANK1, BCL3, BCR, BMP7, C2CD5, C5AR1, CADPS2, CALCR, CALM2, CAPN2, CASK, CAV1, CCL11, CCL21, CD44, CDC14A, CEACAM1, CFAP410, CFB, CNOT3, COX4I2, CPNE1, CREB3L2, CTAGE9, DCLK1, DLL4, DNAJB12, DYNLT1, EDEM3, EIF3D, F8A2, FBXO32, FEV, FZD1, GAL, GALNT16, GLRX5, GPR50, GTF2F2, HAP1, HAVCR2, IGF1, JAM3, KIR3DL2, KMT5C, KRT34, KRTAP6-1, LCN2, LDB2, LHB, LMO1, LRP8, LRRC46, LYZ, MAP3K3, MAP3K4, MAPKAPK2, MCM7, MEF2D, MOAP1, MORF4L2, MR1, MSX2, MTSS1, NCOA5, NDUFA2, NDUFA5, NDUFC2, NEIL1, NEURL1, NEURL3, NFATC2, NFATC4, NGFR, NHERF1, NINJ1, NKRF, NKX2-2, NLN, NMI, NNAT, NTRK3, OBSCN, OMG, OPN1MW2, OR5M1, P2RY12, PAQR8, PAX2, PDPK1, PEX19, PFDN2, PFKP, PGK2, PIK3CB, PINK1, PLA2G1B, PLEKHO1, PLIN1, PMEL, POLR1C, POLR2L, PPARG, PPP1R12A, PPP2CA, PPP4R3B, PRKAA2, PRKCG, PRKDC, PTDSS2, PTK7, RANBP1, RBBP5, RCC1L, REL, RFC1, RNASET2, RNF135, RNF2, RNF40, ROCK1, ROM1, RPL7A, RPS10, RTN2, RWDD1, S100A13, SAR1B, SEMA3B, SERPINI1, SHOX, SHOX2, SLC23A2, SLC46A2, SLC4A11, SLC5A7, SLC7A5, SMAD3, SMARCA4, SOX1, SPDL1, SRSF6, STAM, STC2, STK11, STX10, TARBP2, TAS2R3, TBC1D3, TBX5, TGFB3, THAP11, TMEM33, TMEM38B, TMEM53, TNFRSF11A, TNKS, TRAF1, TRIM39, TRPV2, TTYH1, TUBA4B, TXNDC2, UBE2J1, USP7, VASH2, VTN, WEE2, WFS1, WRN, YY1, ZBTB37, ZC3H12A, ZDHHC12, ZNF23, ZYX

Column: mmc5.xlsx-h_all_v2022_1_Hs_symbols-Unnamed_858
Genes (183): ABCB11, ADIPOQ, AFTPH, ALLC, APPL2, ARHGAP24, ARRB2, ATAD5, ATF1, ATP1A3, ATP5F1E, AURKC, BABAM2, BACH2, BAP1, BARX1, BAX, BBS2, BECN1, BMI1, BTG4, C2CD5, CALM1, CAPN3, CARTPT, CAV3, CCL11, CCL13, CD1D, CEP83, CEP89, CHMP6, CLIC5, COPS2, COX16, CRACR2A, CTC1, CTDSPL2, CUBN, CXCL11, DEFA1B, EIF3F, F2RL3, F8A3, FMN2, GJD2, GPR37L1, GPRC5A, GPRC5B, HLX, HYAL2, IFNA2, IGF2, IGSF9, IL18RAP, INTS2, IST1, KAT14, KATNAL1, KCNK15, KIR3DS1, KRTDAP, LDLR, LGI1, LHCGR, LMO2, LRP8, MAP3K4, MAP3K5, MAPK6, MAVS, MDC1, MED1, MEF2C, MEIS1, MTA3, MUC1, MYRF, NAIP, NDUFA3, NDUFA6, NEUROD1, NFE2L2, NFIA, NFKBID, NKX2-2, NKX3-1, NMB, NOTCH1, NPL, NSMCE2, OASL, OMP, OR2T2, OR9G1, OTUB2, PAX6, PAX8, PFN1, PGM3, PHOX2B, PIK3CD, PKMYT1, PLA2G6, PLAUR, PLLP, PLP1, PLPP1, PML, POLRMT, POU4F1, POU4F2, PPCS, PPP2R1A, PRKAG2, PTBP1, RAB9A, RASA1, RBBP6, RBM15, RBSN, RELA, RERE, RGS1, RIF1, RNF2, ROR1, RORA, RPL8, RPS11, SAA1, SERPINB3, SERPINB4, SERPINI2, SETDB2, SFTPB, SGPP1, SLC12A2, SLC23A1, SLC2A4, SLC30A5, SMARCB1, SMYD3, SPAST, SPHK1, SRCIN1, SRY, SS18L2, ST3GAL4, STAM, STK17B, SYBU, SYNPO2L, TAF15, TAS2R4, TBC1D24, TBC1D3H, TBX1, TBX6, TGFBR1, TMBIM6, TNFRSF11B, TNFSF11, TOMM20, TOMM70, TP63, TRAF2, TRIB3, TULP1, UBASH3B, USP47, WDR77, WNT1, XBP1, YIPF5, YTHDF1, ZCCHC3, ZGPAT, ZNF135, ZNF205, ZNF226, ZNF541, ZNF830

Column: mmc5.xlsx-h_all_v2022_1_Hs_symbols-Unnamed_859
Genes (184): A4GNT, ABCD3, ABHD17C, ABHD6, ADIPOQ, AJUBA, ANGPTL6, AP3D1, APOBEC3G, ATF3, ATG4D, AURKB, B3GNT7, BMI1, BMP2, BRAP, BRINP2, CAB39, CCL1, CCL14, CCN3, CD1E, CD47, CDC23, CDK14, CDK5RAP3, CRIPTO, CXCR4, CYB5R4, DDR1, DDX3Y, DNAH17, EIF3G, EPM2AIP1, F8A1, FGF23, FHOD3, FOXP3, GAR1, HCN2, HES5, HIKESHI, HMGB1, HROB, IHH, IL17D, IL36R, INTS2, IRX3, ISL2, JAM3, KIF9, KIT, KLF11, KLF7, LACRT, LEP, LIPC, LRP8, LRRC7, LYAR, MAGT1, MAP3K1, MAP3K5, MAPK11, MARF1, MED11, MEIS2, MPHOSPH8, MTRES1, MXI1, NANOG, NBL1, NDUFA5, NDUFA8, NEDD4, NEUROG1, NFATC3, NFE2L2, NFKB1, NGF, NKX3-1, NKX6-1, NODAL, NR1H2, OPCML, OPRM1, OR2T5, OR5AK2, ORAI1, PBRM1, PBXIP1, PDCD1, PDE4B, PFN2, PGR, PICALM, PIK3CA, PIK3R1, PIP4K2C, PLA2G12A, PLAA, PLCE1, PLEKHM1, PLSCR1, POU4F2, POU4F3, PPIA, PPL, PSMA1, PTCH1, PTK2, RAB24, RAB8A, RB1, RBL2, RELB, RGS2, RGS8, RHBDF2, RNF14, RNH1, ROR2, RPL9, RPS12, RPS6KA3, SCNN1B, SDC1, SDF4, SEC24D, SEMA7A, SERPINB4, SFTPA2, SFTPC, SGPL1, SLC12A6, SLC25A32, SLC26A6, SLC4A1, SLC4A4, SMAD7, SMARCC1, SMG8, SNAI2, SNX3, SNX9, SOCS1, SPATC1L, SPDYE5, SPOCK1, STC2, STK17A, STX18, SUV39H1, TAAR2, TAS2R16, TBX15, TDRD12, TF, TGFBR2, TMEM100, TRAF3, TRIM8, TRIP12, TRMT5, TULP2, UACA, UBA7, UBXN6, UNC119, UXT, VPS11, VPS13C, WLS, WNT1, WNT5A, WT1, XCL1, XDH, XPO5, ZNF106, ZNF180, ZNF253, ZNF574

Column: mmc5.xlsx-h_all_v2022_1_Hs_symbols-Unnamed_860
Genes (183): ABCD4, ABCE1, ACLY, ACSBG2, ACVR2B, AHI1, APPL2, ARSB, ATF4, ATG12, ATP1A1, ATP6AP2, ATP6V1A, AVP, BBS4, BCL7A, BDKRB1, BHLHE41, CADPS, CARS1, CAV1, CCL15, CCL3, CCR2, CEACAM1, CEP19, CHMP5, CRBN, CREB3L2, CX3CL1, CYREN, DDR2, DISP3, DNAJC25, DRC9, EFHC2, EGLN1, EIF3H, ELMO1, EMILIN2, ESRP2, EXOSC3, FAM161A, FRMD1, FUNDC2, FXYD1, GBF1, GHRL, HAUS4, HAVCR2, HMGB2, IGSF21, IL10, IL18R1, KCNE2, KCNH7, KCTD5, KLHL15, KLK4, KLRC1, LGALS1, LIPE, LIPG, LRP8, MAGEC2, MAP3K3, MARCO, MBTD1, MEN1, MET, METRN, MOB1A, MORN2, MRPL37, MYC, MYDGF, NADK, NCAPG, NCK1, NDFIP1, NDRG4, NDUFA9, NF1, NFATC4, NGF, NHERF4, NIBAN2, NIN, NKX6-1, NLGN2, NMB, NNAT, NOS1, NOVA1, NPAS1, NRXN1, OPHN1, OR14I1, OR5B2, OSM, PBXIP1, PDE5A, PGM5, PI3, PIK3CB, PIP, PLCG2, PLTP, POLR2D, PPARD, PRKACA, PRKAG2, PROP1, PTP4A2, PTPN11, RBBP8, RBM4, RFX6, RFX7, RGN, RGS3, RNF207, RNF7, RPL10, RPL23, RPS13, RPS19, RPS6KA2, RPS6KB1, RPS7, RPTOR, SACK1D, SCG2, SCYL1, SDC4, SDF4, SEC13, SELENOS, SEMA3B, SETDB2, SF3B5, SFTPD, SGTA, SKIC8, SLC1A1, SLC38A1, SLC41A2, SMPD1, SPP1, SSNA1, SVIL, TAS2R1, TBX3, TEK, TENM2, TFAP2B, TGFBR3, TLK1, TMEM204, TOMM70, TP63, TRAF5, TTI1, UBASH3B, UBL4A, UFSP2, UPF1, USP36, VAMP4, VAPA, VAV1, VPS28, WNT2, WNT3A, WNT7A, XPA, YTHDC1, ZC3HAV1, ZDHHC9, ZNF469, ZNF668, ZNF880, ZPR1

Column: mmc5.xlsx-h_all_v2022_1_Hs_symbols-Unnamed_861
Genes (185): ABCB11, ABI3, ABRAXAS1, ACSBG2, ACTN3, ACVR1, ADAM18, ADGRG1, AKR1C3, ANXA9, APH1B, ATP1A2, ATP5IF1, ATP6V0A1, AUNIP, BCKDHB, BCO1, BIRC6, BNIP2, BTC, C1S, C2CD5, CALM3, CASP8, CAV2, CBX8, CCL1, CCL16, CCL5, CD53, CD74, CDC73, CDCA3, CDK5RAP3, CIITA, CITED1, CPEB1, CRADD, CXCR4, DEDD, DHX37, DPF2, DSCAML1, DYNLL1, EIF3I, EPS15L1, FADS1, FBF1, FBXO42, GATAD2A, GDAP1, GLIS2, HAMP, HMGB3, HNF1B, HSPA14, HYAL2, IKBKG, IL11, IMPACT, INO80, KCNAB2, KLRC2, KRT35, LARS1, LATS1, LGALS2, MAP1B, MAP3K3, MAP3K4, MAPK9, MET, METRN, MICAL3, MORF4L2, MPIG6B, MPPE1, MRPL51, MYCL, MYOM1, NAGPA, NCBP1, NDE1, NDFIP1, NDUFA10, NDUFA6, NFATC2, NFE2, NGFR, NMB, NODAL, NOLC1, NOS2, NOVA2, NOXA1, NPAS2, NR4A3, NRP2, NRXN2, NTS, NUCLEOLIN, NUDT18, ODAM, OPRM1, OR4F29, OR5B12, OR5K2, P4HB, PCTP, PDE4D, PECAM1, PGK1, PIK3CA, PIK3CG, PKD2L1, PKP4, PLA2G1B, PLD1, POM121, PPARG, PPID, PPP1R10, PRDM1, PROX1, PSMA2, PTK6, PTPA, RBL1, RBM15, RGS4, RNF185, ROBO2, ROCK1, RPL11, RPS14, RPS6KB2, RRAD, RRAS, RYK, SDCBP, SEMA3B, SERPINB5, SETMAR, SLAMF1, SLIRP, SLX1B, SMARCC2, SRF, ST3GAL2, ST6GALNAC5, STIL, TACO1, TAOK2, TAS2R9, TBC1D10A, TBC1D4, TENM3, TESK1, TFR2, TGM2, THADA, TMEM214, TNK1, TRAF6, TRIM62, TRMT9B, TWF1, TYROBP, UBE4A, USE1, USP9Y, VAV2, VEPH1, VPS33A, VTA1, WDR82, WNT11, WNT3, XPNPEP1, ZBTB7B, ZC3H12A, ZDHHC6, ZMYND15, ZNF772, ZSCAN5C

Column: mmc5.xlsx-h_all_v2022_1_Hs_symbols-Unnamed_862
Genes (186): ABCB11, ADAM15, ADAM17, ADAM21, ADAM9, ADRB3, AHNAK, ALDH1A2, ANTXR1, ANXA2, APOL1, ARHGAP21, ASCL3, ASS1, ATP13A4, ATP2B4, AXIN1, BBIP1, BCL11B, BNIP3, BRAF, C2CD2L, CACNG8, CAMLG, CASP3, CBS, CCL17, CCL19, CCL2, CCNB2, CD3D, CD58, CDC6, CDK12, CHMP1A, CNOT9, COLEC11, CPNE1, CPTP, CRTC3, CTR9, DCAF11, DCAKD, DGKZ, DHX35, DHX37, DRC7, EIF3J, ESRP1, FADS3, FBXO44, FCSK, FKBPL, FNIP2, GATAD2A, GLTP, GPAM, GPR55, HAP1, HES7, HMGN2, HRNR, HYI, IL12A, IRS2, ITGA10, KIRREL1, KLRC3, KRT76, LGALS3, LMX1A, LY6D, MAP2K1, MAP3K5, MAP4K2, MARK1, MCU, MGAT3, MKI67, MRGBP, MRPL30, MSH2, MUL1, MYCN, NCK1, NDUFA7, NDUFAB1, NDUFC2, NFATC3, NFE2L2, NKX3-1, NODAL, NOS1, NOTCH1, NPC1, NPM1, OR2A42, OR5AN1, OTOF, OTX2, PA2G4, PAF1, PBK, PCK1, PCYOX1, PDCL3, PDGFA, PGK2, PIEZO2, PIGG, PIK3R1, PINX1, PIP4K2B, PLA2G2A, PLCE1, PLK1, PLN, PNPLA4, PPBP, PPM1H, PPP2CA, PRCP, PRKAG3, PRR7, PSMA3, PTK2, PTPRA, RAB11A, RASSF5, RBL2, RBMY1A1, RECK, REEP4, RFPL1, RGS7, RPL12, RPL5, RPS15, RPS7, RS1, RXRG, RYR1, SAP30L, SARS1, SCGB1A1, SEMA3B, SERPINE2, SETD1A, SFPQ, SGK1, SHANK3, SHC1, SIM1, SLC2A3, SLC34A1, SLX1B, SMARCD1, SYTL4, TAF7L, TAS2R8, TBC1D7, TBCK, TECPR2, TENM2, TFAP4, TFRC, TH, TNKS, TPGS1, TRPS1, TTI2, TWF1, TYR, UBE2O, VCP, VPS35, VPS54, WNK1, WNT5A, WT1, YWHAE, ZEB1, ZFAND6, ZFP91, ZNF641, ZNF703

Column: mmc5.xlsx-h_all_v2022_1_Hs_symbols-Unnamed_863
Genes (182): A4GALT, ABCB1, ACOX2, ACTN2, ACVR2A, ACVRL1, ADAM20, ALPK1, AP3B2, ARHGAP44, ARSL, ATG10, ATM, AURKA, AXIN2, BANF1, BMP4, CACNG7, CAPN1, CAPN2, CASZ1, CAV1, CBL, CCIN, CCL18, CCL3, CCL3L3, CCND1, CCNE2, CD59, CDH23, CEACAM1, CHP2, CSRP3, CTC1, CUL5, D2HGDH, DIP2B, EIF4G3, FBXW5, FLG2, FXR1, GAL, GATAD2B, GPR143, GPR52, GSTO1, HACD4, HES2, HMOX1, IL12B, IL25, INPP5K, ITGA8, JCAD, KDM2B, KLRD1, KMT2D, LCK, LGALS3BP, LPO, LST1, MAP2K2, MEN1, METRN, MFAP5, MFHAS1, MGMT, MIEF1, MLH1, MOSPD3, MRPL27, MSH4, MYF5, NABP2, NDUFA8, NDUFB1, NEURL1, NFATC4, NFIB, NFKB1, NME1, NODAL, NOS2, NOS3, NPM1, NPY, NR1H4, NR2F2, NRF1, NUCLEOLIN, ODF2L, OR4D10, P2RX4, PAEP, PCIF1, PDGFB, PHOX2A, PHRF1, PIK3R2, PKD1, PLA2G4A, PLA2G6, PLAA, PLBD1, PLP1, PMAIP1, PPIA, PPP1CC, PPP2CB, PPP2R5A, PROK1, PSMA4, PSPC1, PTPN1, PTPRE, RAB27A, RETSAT, RFX1, RGS10, RHBDD1, RHCG, RNF114, RPL11, RPL13, RPS15A, RPS27L, RPS8, RSAD2, RUNX2, RYR1, RYR2, S100A1, SAP130, SEPTIN11, SESN2, SETD3, SFRP1, SHCBP1, SHMT1, SHROOM3, SIM2, SIRT7, SIX1, SLC13A2, SLC15A3, SLC25A1, SLC2A4, SLC2A4RG, SMARCD2, SMPD3, SOCS3, SULT1A4, SUSD6, SYNJ1, SYTL3, TADA2A, TAS2R7, TBC1D24, TCF15, TENT5C, TGM2, THBS3, TMEM175, TMEM216, TNFRSF14, TOMM70, TRIM5, TTI1, TUBGCP6, UCHL1, VAMP4, VCL, VEGFA, VKORC1, WASF1, WNT7A, XBP1, XCL1, YWHAH, ZDHHC11, ZDHHC2

Column: mmc5.xlsx-h_all_v2022_1_Hs_symbols-Unnamed_864
Genes (186): ABCB4, ACOX2, ACOX3, ADAM15, ADGRG3, AKAP4, ANKIB1, ANKRD27, AP3B1, APCS, ARL2, ATP2A1, ATP6AP1, B4GALT4, BAK1, BAP1, BARHL1, BMP15, BMP5, BMPR1B, BPIFA1, CACNG6, CALM2, CAV3, CCL19, CCL3L1, CCN3, CD33, CD3E, CD63, CDK5RAP3, CDKL3, CDKL5, CEND1, CFAP74, CNOT4, CWC22, CX3CL1, DBF4B, DEFB103A, DNAH11, EP400, FAIM, FOXN1, FTO, GON4L, GPHRB, GTF2H2C, H2BC13, HDAC3, HEATR5B, HGS, HMGA2, HVCN1, IFT122, IL13, INSM2, IQGAP1, IRX3, ITCH, KRT81, LGALS4, LMX1B, LPCAT1, LPIN3, LST1, MAP3K9, MCUR1, MED17, MED21, MELTF, MET, MGST1, MKS1, MLST8, MMRN2, MSH5, MSN, MTUS1, MUL1, MYF6, MZF1, NDFIP1, NDN, NDUFA9, NDUFB2, NDUFS3, NFIB, NFIC, NFKBIA, NME2, NOS3, NOTCH1, NOTCH4, NPSR1, NR1D2, NRL, NSFL1C, NUCKS1, OPN1LW, OR2T27, OR4D9, P2RY1, PAFAH1B1, PCLAF, PCSK1, PDGFRA, PEX10, PFN2, PHF10, PHF14, PIN1, PKD1, PLA2G5, PLAG1, PLPP1, PML, PNLIP, PPARA, PPIB, PPP2R5B, PRL, PSMA5, PTN, PTPRK, RAB27B, RAB9B, RBM4B, RFX2, RGN, RGS12, RIPK2, RNF26, RNF43, RPL14, RPL15, RPL37, RPS16, RPS9, RYR2, RYR3, S100A7, S1PR2, SAMSN1, SCAF4, SCT, SEC16A, SEC24D, SEMA5A, SGIP1, SHH, SHROOM3, SIRT6, SIX1, SIX3, SLC12A5, SLC2A5, SLC30A10, SMARCD3, SOD1, SPHK1, ST8SIA2, SYTL4, TAF1, TAS2R13, TCF21, TFRC, TH, THRA, TIMM50, TMEM53, TNMD, UCN, URI1, USP9X, UTF1, VAMP8, VCP, VIL1, WNT3A, WNT7B, XRCC2, YBX2, ZCCHC3, ZNF610, ZWILCH

Column: mmc5.xlsx-h_all_v2022_1_Hs_symbols-Unnamed_865
Genes (185): ACOX3, ACRBP, ADAM15, ADAM9, ADIPOR1, AKIRIN1, AKNA, ANKRD13A, ANO3, ANXA8, AP3B1, ATP1B1, ATP2A2, ATP2A3, ATP5F1D, ATP6V1B1, B4GALT3, BABAM2, BAX, BCL11B, BCL2, BCL9, BCLAF1, BEND3, BMPR2, CABP2, CARS1, CASR, CAV1, CCDC93, CCL20, CCL3, CCL4, CCN3, CD3G, CD68, CDK16, CDK2AP1, CEP295, CNOT2, COA4, COA8, COPZ2, CPNE1, CTAGE1, DGCR8, DHDDS, DHX58, DNLZ, DSCC1, EIF2A, ELL3, ELOVL2, FADD, FBXW7, FCHSD2, FN3K, FXYD4, FYCO1, FZD3, GLP2R, GPR68, GSAP, HOMER1, HPRT1, IL15, IL17D, IL23A, IQANK1, KAT2B, KCNK5, KITLG, KRT82, LAG3, LGALS8, LMOD3, LPL, LRFN1, MAP3K10, MAP3K13, MAPK9, MAZ, MCEMP1, MED27, MEIS3, MFN2, MID1, MIXL1, MSX1, MSX2, MTARC1, MUL1, MVB12A, MYH7B, NBDY, NDP, NDUFA10, NDUFB3, NEDD4, NELFB, NEURL1, NFIC, NFIL3, NONO, NPPB, NPY, OGT, OPRD1, OR2T35, OR51E2, P3H1, PAFAH1B1, PDGFD, PGF, PHF6, PIP4K2C, PKD1, PKHD1, PLA2G3, PLAT, PNLIPRP1, PPARD, PPP2R1A, PPP2R5D, PRDM1, PRKAR2B, PRX, PSMA6, PTK2, PTPRN, PTTG1, RAB11A, RAB14, RAC1, RBM10, RFX3, RGS16, RILP, RPL17, RPS10, RPS17, RPS6KA1, S100A1, SALL1, SCN1A, SEMA4C, SEMA5A, SGPL1, SKI, SLC16A12, SLC39A13, SLX1A, SMARCE1, SOD2, SOX6, SPAG9, SRGAP2C, STARD9, STC2, STK11, STX11, SYTL5, TAF6, TAS2R10, TCOF1, TGFA, THRB, TJP2, TRPM4, TRPV4, TSPO, UBE3C, ULK1, USH2A, USP26, USP5, VDAC2, VTN, WNT2B, YBX1, YWHAZ, ZBTB16, ZFHX3, ZNF512B, ZNF528

Column: mmc5.xlsx-h_all_v2022_1_Hs_symbols-Unnamed_866
Genes (186): ABCG2, ACTL6A, ADAM9, AIRE, ALDH18A1, ANTKMT, ANTXR1, AP2A2, AP3B1, ARHGEF2, ATM, ATP1B2, ATP2A2, ATP5PB, ATP5PO, ATP6V1B2, AVPR1A, B3GALT4, BCAS3, BMAL2, BMP2, CAMK4, CAMSAP3, CAPNS1, CASP1, CASQ1, CBLN1, CBX2, CC2D1A, CCHCR1, CCL11, CCL21, CCL5, CDK1, CDK5R1, CDKAL1, CIITA, CLRN1, CPLX3, DCSTAMP, DCTPP1, DNAJC3, DUOXA1, ECSIT, EIF2S2, EPS8L3, EXOSC4, FCN3, FERMT1, FOXH1, FXR1, GALNT14, HECW2, HOOK3, IFITM5, IL16, IL33R, IMMP2L, KCNK9, KCNQ4, KCTD10, KDM2B, KIAA1586, KIF26B, KMT5B, KRT83, LGALS9, LPO, LRRN3, MAP3K11, MAP3K13, MAP4K4, MARCHF2, MCAM, MED7, METTL14, MFAP5, MIF, MMGT1, MMP28, MPDZ, MSX2, MT3, MTA3, MYH14, MYOD1, NDUFAB1, NDUFB4, NEUROD1, NFIL3, NFIX, NHERF4, NOS2, NOTCH1, NOTCH2, NPPA, NPTX1, NR4A2, NRDC, NRN1, NUP153, OPN4, OR10V1, OR4A47, ORM1, P2RY12, PCIF1, PCSK5, PDGFD, PDGFRB, PEX5L, PHB1, PICK1, PITPNM3, PIWIL1, PKD2, PKP1, PLA2G3, PLPPR3, PNLIPRP2, PPP3CA, PPP6R3, PRKCB, PROC, PRORP, PRR12, PSMA7, PTPRN2, PTTG1IP, RALA, RDX, RFX4, RING1, RIOK3, RPA1, RPL18, RPS11, RPS18, RPS6KA3, S100A7, SAP30L, SARS1, SCN10A, SCN1B, SERPINE1, SET, SFRP1, SHOC2, SIX1, SKIL, SLC28A3, SLC4A4, SLC6A4, SLC8A1, SMO, SOD3, SOHLH1, SPA17, SPAG9, SPHK1, STRN, SUPT5H, TAL1, TAS2R14, TBC1D4, TCL1A, TCTN1, TDG, TEAD2, TENT4B, TGFB1, THY1, TLR9, TMEM63A, TMPRSS3, TMUB1, TNFRSF14, TP63, TRIM49D2, UBASH3A, VEGFA, WNT5A, WNT9B, YTHDF1, ZNF174, ZNF701

Column: mmc5.xlsx-h_all_v2022_1_Hs_symbols-Unnamed_867
Genes (188): ABITRAM, ACR, ACTN2, ACVR2A, ADCY10, AKAP6, AKR1C3, ALDH6A1, ANGPTL4, ATG5, ATP5F1D, ATXN3, B3GALT2, BCOR, BMP7, BNIP3L, BRSK1, BUB3, C15orf62, CALM3, CALR, CASP3, CASQ2, CCL22, CCL7, CCN3, CCNA1, CD247, CD33, CD9, CDC16, CDH1, CDK16, CREB3L2, CRIPTO, CUL4B, CXCL9, CYP2W1, DCAF1, DCSTAMP, DDX41, DEK, DNAJC1, DOK3, DUOX1, EIF2AK3, ELOVL3, ELOVL7, ELP6, EPB41L5, EXOC6, F8A1, FBXO31, FBXW7, FGF23, FHDC1, FKBP6, FURIN, FZD3, GABBR2, GINS2, GPR152, GPSM3, HDAC3, HPX, IL17A, IL20, IL33, IL36R, KDM2B, KIF16B, KYNU, LHX9, LIPA, LPIN3, LRFN2, LRRC8A, MAP3K12, MAPK11, MARCHF2, MARCKS, MCC, MIB1, MIF, MINK1, MOB2, MTAP, MUC1, MUL1, MYOG, NDRG4, NDUFB1, NDUFB11, NDUFB5, NF1, NFIX, NFKB1, NKX3-1, NME8, NOS3, NOTCH2, NPPB, NPR1, NPTX2, OPA1, OR4C45, OSBPL2, PCGF1, PER2, PHACTR2, PHF1, PHKG1, PKHD1, PKP2, PLA2G7, PLCG1, PLEKHN1, PLG, PLPP6, PPARG, PPIA, PPP4C, PRLH, PRODH, PTPN1, PXN, PYGO2, RAB6B, RAPSN, RBP4, RERE, RFX5, RHOC, RIOX1, RIPK2, RND2, RNH1, RPA2, RPL18A, RPL23, RPS12, RPS19, RPS7, SALL1, SAMD4B, SAT1, SCN2A, SEPTIN4, SESTD1, SHISA6, SHTN1, SIRT6, SIX3, SLC22A17, SLC39A8, SLITRK6, SMPD1, SNCA, SNX4, SPRTN, SQOR, STRA6, STX3, SUGP1, TBX2, TET1, TGFB2, TIAM1, TLK1, TNFRSF18, TNFSF11, TNNI3, TREM2, TSLP, TYR, UGGT1, UPF1, VEGFB, VIP, WNT11, WRN, XCL1, ZBTB21, ZBTB34, ZNF16, ZNF558, ZNF608, ZNF649

Column: mmc5.xlsx-h_all_v2022_1_Hs_symbols-Unnamed_868
Genes (187): ABCB11, ABCE1, ABHD11, ABLIM2, ACE2, ACTB, ACVR1B, ADGRB1, ADGRE5, ADPGK, ARID1A, ARRDC4, ASCC2, ATG3, ATG5, ATOH1, ATP5IF1, AVPR1B, AXIN1, B3GALT1, BANF1, BCL2, BEST1, BET1L, BMPR1A, BRME1, C18orf32, CAB39L, CAMK2N1, CAV1, CCAR2, CCL23, CCL8, CD4, CDC5L, CEACAM1, CELSR1, CLIC5, CLIC6, CRLF2, CX3CL1, DCUN1D1, DPF2, DPM3, DRC2, FAM220A, FXR1, GAL, GALR2, GGCT, GNL3L, GPHRA, GTF2H2C_2, H2BC11, H2BC5, HERC2, HMBOX1, HRAS, IGSF8, IL17B, ITCH, IZUMO1R, JADE3, JPH4, KAT2B, KRT6B, KRT84, LIN28A, LMF1, LRP2, LRRC4C, MAD2L1, MAP3K9, MICALL2, MITF, MLH1, MOCS1, MTHFR, MUL1, MYO18B, MYOM1, NDFIP1, NDUFB2, NDUFB6, NF2, NFKB1, NFKB2, NKX2-1, NKX6-1, NOTCH1, NPC1, NPEPPS, NPPC, NPR3, NPY5R, NSUN2, NUP98, OR5H14, P4HTM, PAK1, PAK3, PANK2, PCGF2, PCYT1B, PDCD1LG2, PDPK1, PEX5L, PHKG2, PICK1, PIK3CA, PIRT, PIWIL2, PKP1, PLA2G3, PLAU, PLCG2, POM121, PPP1R12A, PPP1R9B, PPP3CA, PRDX2, PRKAA1, PRODH2, PROX1, PSMB1, PTPN1, PTPN2, PYCR1, RASIP1, RHOBTB1, RNF20, RPA3, RPL19, RPS13, RPS15, RPS20, RUNX1, SARS1, SART1, SCN2B, SEMA4C, SFRP1, SFRP2, SIX1, SIX6, SKI, SKOR2, SLC1A1, SLC25A37, SLC6A5, SLF1, SMCP, SNCA, SOD1, SORD, SPATA7, SPOP, SQSTM1, STOX2, STXBP1, SVEP1, TAF15, TAOK3, TBX3, TEAD1, TGFB3, TIMMDC1, TNFRSF11A, TOMM7, TPP2, TRABD2B, TRIM37, TRIM49D1, TUBB, UBAP1, UFM1, ULK4, VASH2, VEGFC, VOPP1, WDR35, WRN, XRCC1, YY2, ZNF398, ZNF580, ZPR1

Column: mmc5.xlsx-h_all_v2022_1_Hs_symbols-Unnamed_869
Genes (187): ACR, ACTL6A, ACTN4, ACVR1B, ADAM9, ADGRE5, ADTRP, APOL3, ARMCX1, ARV1, ASCL1, ATF1, ATP6V1D, AXIN2, AZIN1, BAG5, BBX, BCL2L1, BET1L, BHLHE41, BMP15, BMP2, BMP4, BPNT2, BRCC3, BSG, CACNG8, CACTIN, CBL, CCL11, CCL2, CCL24, CD276, CD36, CD4, CD5L, CD84, CDC14B, CDK5R1, CYCS, DENND1A, FBXO38, FNIP2, FOXD4L6, FSCB, GOLM1, GPATCH3, GPRC5B, H4C8, H4C9, HRG, IL17C, IMPACT, INF2, ITSN2, KLHL42, KYAT3, LARP1B, LATS1, LEF1, LEFTY2, LONP2, LRP5, LSM2, MAGEL2, MAP3K10, MAP3K12, MBD2, MDK, MED1, MLEC, MLST8, MMRN2, MOS, MT-ND4, MX2, MYH14, NAE1, NANOGP8, NBAS, NDNF, NDUFB3, NDUFB7, NEK2, NEUROG3, NFATC1, NFKBIA, NFX1, NLGN4X, NNAT, NOXO1, NPR1, NPTX1, NPY, NR1H2, NR2F2, NR4A3, NRGN, NRTN, NUAK1, OPHN1, OR5H15, OR6X1, ORC1, PGAP1, PIK3C2A, PIK3CB, PKP2, PLAUR, PLD2, PLK1, PLPP3, PNPT1, POLDIP3, POM121L2, PPM1A, PPP1CC, PPP3CB, PRKCG, PTPN2, RAC2, RDH11, RELN, RHAG, RIC8A, RING1, RNF144A, ROCK2, RPL21, RPS14, RPS20, RPS21, RPS3, RPS6KA4, SAT1, SCN3A, SERPINE1, SESN2, SFRP2, SFRP4, SIGLEC16, SLC12A8, SLC13A3, SLC26A6, SLC4A8, SLC5A6, SLC6A17, SLC6A9, SLC9A4, SLIT1, SMAD3, SMDT1, SNAP91, SNTG1, SNX27, SOAT1, SOS1, SOX9, SPIRE2, SPMIP6, SPTBN4, SYMPK, TBK1, TCHP, TEAD4, TIPE2, TLE1, TNFRSF10D, TNFRSF19, TPT1, TRIM24, TRIM72, TRIP13, TRPV1, UBQLN4, VGF, VSIR, WDR5B, WNT4, XDH, XRCC5, YTHDF1, ZBTB45, ZDHHC7, ZMYND10, ZNF750, ZPR1

Column: mmc5.xlsx-h_all_v2022_1_Hs_symbols-Unnamed_870
Genes (186): ACTG1, ACTN4, ACTR10, ADAMTS12, AKAP4, AKAP5, AKIRIN1, ARNT, ATIC, ATP2A3, ATP2B1, ATP5MC1, ATP6V1D, AURKB, B4GALT5, BAG2, BARD1, BECN1, BID, BMPR2, CAB39, CACNA1I, CACNG7, CAMP, CCL11, CCL13, CCNA2, CCNB2, CD8A, CDA, CDC14A, CLN6, CWH43, CYP26B1, CYP3A43, DEFB132, ERGIC2, FBXO31, FEM1A, FEZF2, FIGN, FOSL1, FOXD4L5, GARIN1B, GET4, GPBP1, GRHL2, HAO1, HRH2, HSP90B1, IL17D, ING3, JHY, KBTBD7, KCTD16, KMT2A, LAPTM5, LGMN, LONP2, LSS, MAP1LC3A, MAP3K11, MECP2, MED20, MFSD2B, MIEN1, MOV10, MT-ND5, MTMR2, MYB, MYT1, NDUFB8, NEUROD1, NFATC4, NFKBIB, NIPA2, NKX3-1, NMB, NOA1, NOD2, NOTCH2, NPR2, NSF, NTF3, OLR1, OPRK1, OR5K3, OR6M1, ORC2, P2RY14, PABPC4, PAGR1, PAK2, PEX16, PICALM, PIK3C2B, PIK3CG, PKDCC, PLA2G1B, PLG, PLSCR1, PLTP, PRKAA2, PRKN, PRX, PSMB2, PSMD13, RAB11A, RAF1, RAPGEFL1, RCN2, REG3A, RFPL1, RHCE, RILP, RNF125, RNF40, RPH3AL, RPL22, RPS15, RPS23, RRAD, RRAGD, RSPH1, RSPO3, RXRA, SCN4A, SCN5A, SCX, SEC16A, SEMA3F, SGTB, SKAP1, SLC1A1, SLC22A14, SLC25A37, SLC30A5, SLC4A2, SLC60A2, SLC9A7, SMAD4, SMAP1, SNORC, SNTG2, SOCS2, SORD, SOS2, SPTBN4, SRC, SS18L2, STRADB, SYN1, SYNJ2BP, TAOK1, TBX20, TEAD3, TELO2, TENT4B, TFEB, TGFBR1, TGIF2, TIPIN, TLCD3B, TLE2, TLR7, TNFRSF10C, TNFSF11, TNFSF18, TREM2, TRPM4, TRPV2, TSHZ3, TUBB1, USP26, UTRN, VNN1, VWF, WFS1, XRCC6, YWHAE, ZDHHC6, ZFYVE28, ZG16, ZNF566, ZNF597, ZNF703

Column: mmc5.xlsx-h_all_v2022_1_Hs_symbols-Unnamed_871
Genes (188): ABCC1, ACTB, ADM2, AHI1, ALKBH1, AP5Z1, ARHGEF7, ARRB2, ASAH2, ASCL2, ATF3, ATOH8, ATP1B3, ATP5F1E, ATP6V1H, BABAM2, BACH1, BAK1, BAP1, BCHE, BCO2, BIRC2, BMAL1, BMP4, BRCA1, BTG1, BTG2, CACNA1H, CALR, CAMK2N1, CASP3, CBX2, CCL14, CCL24, CCL25, CCN3, CCNA1, CD320, CD6, CDHR4, CEACAM1, CFLAR, CGB7, COLGALT1, COX4I2, CRNN, CRTAC1, DNAJB11, DYNC1I1, EIF1AD, ELOVL1, ERGIC2, ERGIC3, EVI5, FBXO30, FGF23, FOXO4, FUZ, GABRQ, GDF5, GFRA4, GNG2, HAUS2, HKDC1, IFIH1, IL17F, IL20RB, INO80, IRAK1, IST1, KCTD10, KEAP1, KRT85, LONP2, LPCAT2, LTA4H, LY6G6D, MCPH1, MEF2C, MFHAS1, MFN2, MIB1, MICAL3, MLLT1, MRPL35, MT-ND6, MYBL1, NCK2, NDFIP2, NDUFB4, NDUFB9, NEURL1, NEUROD2, NFE2L2, NFRKB, NIN, NKX6-1, NOL3, NPY5R, NTF3, NTF4, OBI1, OPHN1, OR10G4, OR5K4, ORC4, ORMDL3, PAK3, PANK3, PARN, PAX2, PBX1, PEA15, PEAK1, PGS1, PIK3C2G, PIK3R4, PIN1, PINX1, PKDCC, PLCE1, PLD2, PLEK, PLEKHA1, PMCH, POLR2D, POLR2G, PON1, PRKACA, PSEN1, PSMB3, PTBP2, PTPN4, RAB29, RAB44, RELA, RHD, RITA1, RNF146, RNF2, ROCK1, RPL23A, RPS15A, RPS24, RTKN, RUNX1, RUNX3, RXRB, SCN4B, SLC11A1, SLC11A2, SLC1A2, SLC24A1, SLC26A6, SLC35C1, SLC4A8, SNAI2, SNAP23, SOX4, SPINK9, SPTBN4, SRSF6, STRADA, STXBP5L, SUPT20H, SYNC, SYT1, TCAP, TERF2, TGFBR2, TLE3, TMEM163, TNFRSF10B, TRIM4, TRPC1, TRPV2, TTBK1, UAP1, ULK4, UMODL1, VDR, WFS1, WNK4, WNT10B, WWC2, YWHAH, ZBTB2, ZNF732

Column: mmc5.xlsx-h_all_v2022_1_Hs_symbols-Unnamed_872
Genes (184): ACP5, ACSF2, ALDH1A2, ANAPC1, APBB1IP, ARNT, ASPN, AXIN1, BAIAP3, BCL10, BCL6, BCO2, BIRC3, BMP5, BRD2, CACNA1G, CARD9, CCL15, CCL2, CCNB1, CCNJ, CD38, CD8B, CDK10, CENPQ, CFAP91, CHMP3, CLDN5, COPG2, CRACR2A, CRIPT, CTDP1, CTNNB1, CUL7, CX3CL1, DDRGK1, DEFB108B, DENND4C, DOCK5, ELP3, EOMES, EXOSC5, FEZF2, FOXO4, GCNT4, GET3, GPRC5D, HOOK1, IFT80, IL18, KCNAB3, KCTD17, KIF2B, KMT2D, KRT79, LGR4, LPL, LYL1, MAEL, MAFB, MAP3K3, MMP2, MMP9, MPPED2, MRPL23, MTR, MUSTN1, MYBL2, NAF1, NAP1L1, NAPA, NCOR2, NDEL1, NDUFB10, NDUFB5, NEUROG1, NEUROG3, NFKB1, NFYA, NGRN, NMT1, NODAL, NPAS2, NRDC, NRGN, NTF4, NTRK1, NXN, OPRL1, OR10G7, OR51E2, OR6C65, ORC5, OTUB1, P2RX1, PARP16, PARPBP, PAWR, PAX6, PAX8, PCDHGB4, PDE4B, PDGFD, PDZD7, PER2, PGBD5, PHF12, PIK3C3, PIK3R3, PKD1, PLA2G10, PLEC, PLXNA4, PNOC, PNPT1, POLR1C, POLR2G, POR, PORCN, PRKCZ, PSEN1, PSMD6, PTPN11, PTPN6, PWP2, QTRT2, RAN, RAPGEF6, RETN, REV3L, RHBDF2, RNF14, RP2, RPH3AL, RPS16, RPS25, RXRG, SCN5A, SELENOF, SEMA6D, SERPINF2, SESN2, SHARPIN, SKAP1, SLC12A2, SLC1A3, SLC25A19, SLC25A39, SLX4, SMAD6, SNAI2, SNX6, SOCS3, SORCS2, SORT1, SOX11, SOX17, SPAM1, SPOP, SRF, STRADA, SUPT7L, SYT4, TBC1D13, TFAP2A, THBS1, TMPRSS11F, TNFRSF10A, TNMD, TRAPPC4, TRAPPC6A, TRPC3, TRPV4, UNC93B1, UQCC2, USP44, VPS72, XCL1, XRCC5, ZIC1, ZIC2, ZNF219, ZNF695, ZPR1

Column: mmc5.xlsx-h_all_v2022_1_Hs_symbols-Unnamed_873
Genes (188): ACTL6B, AJUBA, AMN, ARHGAP25, ARRB1, ASNS, ATP2B1, ATP2B2, ATP7A, AXIN2, B4GALT3, BACH2, BAK1, BIRC7, BMP6, BMP7, BOC, BPGM, BRAF, BUB1, CA4, CA6, CAV3, CCL11, CCL16, CCNB1, CD38, CD4, CD84, CDC42BPB, CDKL3, CEP126, CH25H, CNTN2, CPLX3, CRLF1, CX3CL1, CYP4F3, DCHS1, DDIT4, DIAPH3, EIF2AK3, ELP3, ESRP1, EXOC4, F11R, FBXL19, FERMT1, FZD7, GCM1, GHRL, GRHL2, GRXCR2, HAMP, HDAC2, HMBOX1, HMGA2, HOPX, HSPA1A, IFT25, IGSF9, IL19, ITCH, IYD, KATNBL1, KRT86, KYNU, LMO4, LPO, MAG, MAPKAPK2, MEOX2, MMP2, MMP3, MNAT1, MOB1B, MPC1, MRPS17, MYC, MYD88, MYEF2, MYPN, NAP1L2, NDUFB11, NDUFB6, NDUFC1, NFATC1, NFKBIA, NFYB, NLRX1, NONO, NOS1, NPC1, NPVF, NR2F2, NSF, NTRK1, NTRK2, OPRM1, OR6C68, ORAI1, OTX1, P2RX7, PCBD2, PCGF6, PDE4D, PHOX2B, PID1, PIGX, PIGZ, PIK3CA, PINK1, PIP5K1A, PKD2, PLEK, PLXNA1, PLXNA4, PMEL, POU3F1, PPCS, PRKN, PSMB4, PTPRC, PYM1, QRICH2, RAB13, RANBP1, RFC1, RGP1, RMDN3, RNF220, RNF7, RPGR, RPL24, RPRD1B, RPS17, RPS26, RUNX3, RXFP3, S100A10, S100A7A, SAG, SALL4, SCAMP1, SCG2, SCN7A, SDC4, SEMA6D, SEPTIN3, SFRP4, SGTA, SLC18A1, SLC2A1, SLC5A7, SLIRP, SMO, SMPD3, SNX7, SOX15, SPIRE1, ST3GAL5, SV2B, SYNJ1, TBC1D15, TERF2IP, TET1, THBS4, TLR9, TMEM106B, TMEM203, TNF, TNFRSF11A, TRIM39, TRIM46, TRIM8, TRPC4, UGT2B28, URI1, VPS35, WASL, WNT3A, WRN, ZBTB4, ZBTB40, ZDHHC3, ZIC2, ZNF628, ZSCAN18

Column: mmc5.xlsx-h_all_v2022_1_Hs_symbols-Unnamed_874
Genes (185): ACAD11, ACVR1, ADAM22, ADAMTS4, AP1AR, ATXN7, BCL7A, BCOR, BEND3, CACNA1I, CALR, CAMLG, CBFB, CBS, CCL17, CCL24, CCNA2, CCND2, CDC123, CDC42, CDYL, CLEC4A, CNOT2, COLEC10, CPEB1, DCLRE1A, DYNLT3, DZANK1, ELMO1, ENPP1, ETAA1, EVL, FBXO31, FEM1C, FMN2, FZD1, FZD8, GADD45B, GKAP1, GRXCR1, H2BC11, HMCES, HMGCLL1, HSPA1B, IL1A, IP6K2, ISG15, ITGB1BP1, ITLN1, ITPKC, KBTBD7, KCNK15, KCNK17, KIF17, KRTAP5-5, KTN1, LGR5, LIN7A, LIPK, LMTK1, LONP2, LPIN3, LRP2, LRRC7, LTC4S, LYAR, MAGEA3, MAP1LC3B, MAPK8, MBD5, MED1, MET, MMP8, MMP9, MMRN2, MOB1B, MOS, MRPL45, MUL1, MVP, MXD1, MYADM, MYO1C, NAP1L3, NDUFB7, NDUFC2, NFATC2, NFKBIL1, NFYC, NOS2, NPEPPS, NPM1, NT5E, NTF3, NTNG2, NTRK1, NTRK2, OR8B3, OSM, OTULIN, OTX2, PAF1, PAX2, PBRM1, PBX1, PDE2A, PDZK1, PEBP1, PIK3CB, PIP5K1B, PLA2G1B, PLA2G4C, PLEKHG2, PLPP6, POF1B, PRCD, PROM1, PTPN11, PTPN12, PTPRF, RAB11B, RAD51, RANBP2, RBPJ, RDX, RNASEH2B, RNF112, RNF4, RO60, ROCK2, ROR1, RPL26, RPL5, RPS18, RPS27, SBF2, SCAF1, SCN8A, SCX, SDC4, SERPINB3, SERPINF2, SHARPIN, SLC12A2, SLC18A2, SLC1A1, SLC2A4, SLC7A3, SLC9A1, SNAI1, SOX12, STAT3, SUFU, TBCCD1, TBCD, TGFB1, THPO, TIFA, TLR7, TLR8, TLR9, TMEM109, TMEM132A, TNFAIP3, TNN, TOMM7, TRAPPC4, TREM2, TRIM27, TRIM46, TRIM63, TRPC5, USP42, USP47, VPS4B, VSIR, WNT3A, WT1, YBX3, ZC3H12A, ZDHHC3, ZIC3, ZMYM1, ZNF248, ZNF830

Column: mmc5.xlsx-h_all_v2022_1_Hs_symbols-Unnamed_875
Genes (179): ABHD17A, ACVR2B, ADAM9, ADAMTS10, ALX4, ANKIB1, APOA2, APPL2, ATP2A2, ATP2B2, ATP5F1E, BCL10, BCL7A, BCR, BIN2, BMI1, BMP7, BMPR1A, BRCA2, BSN, BUB1B, CABP1, CACNA1D, CACNA2D2, CACTIN, CAMKMT, CANX, CARD14, CASP8, CBX4, CCL18, CCND3, CCRL2, CD84, CD8B2, CDON, CDY2A, CEP170, CHD8, CHTF18, CLN6, CNGB3, CNOT3, CTR9, CX3CL1, DCDC2, DNAH17, DOCK5, EBAG9, EIF2AK4, FKBPL, FLAD1, FNIP2, FURIN, FUZ, FZD4, FZD9, GASK1B, H2AC13, HCN2, HPS4, IKBKE, IL1B, INO80D, IRS2, ITGB1BP1, KIF1A, KRT39, LIPN, LRRC26, LUM, MAGEA4, MAP1S, MAP3K13, MFF, MGAT3, MMP12, MMP9, MRE11, MRI1, MTMR12, MYH9, MYO5A, NAP1L4, NDRG4, NDUFB8, NDUFS1, NEIL1, NFIA, NGFR, NLGN2, NLRP2, NOD2, NOS3, NRDE2, NTN3, NTRK1, NTRK3, OAZ3, OR8A1, OVOL1, P2RX3, PAQR8, PAX6, PC, PCDHGB1, PCYOX1, PDC, PFKFB1, PIM1, PIP4K2B, PIP4K2C, PLA2G6, PLAUR, PLK1, PLXNA2, PPP1R9B, PRKCB, PRR5, PSMA1, PSMB5, PTGES, PTPRN, RAF1, RANGAP1, RAP2C, RGS2, RHBDF2, RHO, RNF8, ROR2, RPL27, RPS19, RPS27A, SARNP, SCN9A, SEH1L, SEPTIN4, SERPINB4, SH3GL2, SHOC2, SIAE, SIGLEC10, SLC18A3, SLC1A2, SLC30A3, SLC3A2, SMAD1, SNAPC3, SNCA, SOCS1, SP3, SPHK1, STIL, STRADB, SULT1E1, TBCE, TCAP, TCL1A, TENT4B, TGFB1I1, THAP11, THY1, TLR8, TNNC1, TRPA1, TRPC6, TTBK1, UBA5, UBASH3B, UGT1A1, USP3, VPS4B, WASF1, XDH, XIAP, ZBTB16, ZC3H12A, ZNRF3
